Paper: PMC11045204 (part 2 of 2)
Gene lists read by software from the paper's tables and supplementary files (Rummagene). Names were converted to human gene symbols, whatever the organism studied; row order is not kept.

Column: tjb-47-06-393_1_Table_S4.xlsx-S4D-S4D_MERS-CoV_DEGs
Genes (885): CHPF ACSL3 ATG13 RSRC1 HIF1A EIF2S1 PRAF2 DUSP10 UQCRC1 KLHDC3 NCAPD2 AREG BCL2L2-PABPN1 PCDHGB5 RING1 ALDH18A1 DIMT1 PLEKHA5 SUPT6H PLEKHG5 SIMC1 UNC119B SMCO4 CLTB HSD11B1 TRIM56 GGCT COX8A VGLL4 SGMS1 ACAP3 BTF3 ACTR1A SCD5 MAPK3 GPAT3 YTHDF2 PTPRN NCOR1 RPS25 EMP3 TRAPPC2 PIK3R1 RNF181 DCTPP1 SBDS EIF5A BCAP29 UBE2L3 PSMB2 RPL23A SNAPIN TIMM13 MBIP PRKCI TMEM138 ALCAM NDUFB8 AP3M1 NDUFB11 FAM216A UBAP2 PTS FHL2 TAF6 BBS1 ZNF217 SCCPDH HMGN4 HEATR5A TES CEP164 PARG WBP1L TSPYL2 RPL9 PTGS1 RBMS1 PAPSS2 GON4L TBC1D2B PPP4R1 USP19 CDCP1 NDUFB2 SLC25A14 RSPRY1 RHBDD3 TUFT1 PDE10A ZNF414 MXD4 FAM167A LTBP1 ZKSCAN1 GANAB CDC25B PRPSAP1 SLC6A15 MARF1 MSRB3 PURB COX5B AVPI1 ZNF286A RNF123 KIRREL3 PDCD1LG2 RFTN1 MB21D2 POSTN CSF3 MRPS15 METTL9 NICOL1 MYL12B DUSP14 TUBB4B IMMT FAM76B POLR2E PRELID3B ANPEP OLA1 PTPRU HSF4 PGM2 EIF3E BMP6 FADD PHB1 ANAPC10 PTP4A2 RPL37 APBA3 SART3 RPS8 SPIN1 TM4SF1 EXOSC4 SLC6A9 ADAMTS6 SMC1A GNL1 CD320 ZNF266 TMEM50A TPTEP2-CSNK1E SLC39A6 ENC1 MEIS1 RAPGEF6 NDUFAF3 ACSL4 RPL35 GNG11 TK1 AFG3L2 B3GAT3 SELPLG THBS2 TP53INP1 ARID1A PRPSAP2 SIRT2 RPL12 SMARCA5 RPS21 EEF1D GPN3 ELOF1 HAUS8 HUWE1 PPM1F GTF2IRD2 BAD CSNK2A3 C8orf58 BID RABAC1 MICB CLIC1 RHOB ABT1 RPLP2 SHQ1 CNOT7 CCNB1 CDKN1A STXBP3 SF3B1 SCARF2 SOX4 EBPL COX6A1 PXDN PAPSS1 KCTD7 UBAP2L SLC20A1 CA9 CLIP3 NSMCE3 PPP2R3C POP7 TBXAS1 C8orf33 CCDC12 ALYREF AURKA NIFK STOML2 THSD1 SDC4 ALKBH4 ISCU DYNC1H1 PI4K2B POLR2A ARRDC3 TEAD3 ARF5 CHPF2 CDC123 IGF2BP2 CRTC1 TRRAP LRRC75A SHC2 BRD9 GJA1 STXBP1 IDUA CUEDC1 DAD1 TIMM17A SCARA3 SEC24D TOR1A STK39 PVR DDX42 SATB2 STK17A TIMM23 ASS1 RPS2 FAT1 CKB TIMM22 ANXA1 FDPS MTG1 EMC6 DDX50 TCIM CNN3 ARCN1 PNMA1 HAT1 FDFT1 GTF3C3 DNAJC16 CCT5 PEAR1 S100A11 MRPS12 VMP1 ATXN1 H2AZ1 PRICKLE2 TUBB2B TUFM USP10 ETFDH DMTF1 CLSTN3 COX7A2L CYP51A1 MME SRP19 RPS7 CYLD MSMO1 PPP1R2 CDK2AP2 SOX9 RMND5B NBAS MITF CC2D1B RNF31 STK40 RABEP2 RALY FBLIM1 IGF2R ZNF703 MBNL1 KMT2D PSMG4 BRIX1 HSD17B10 SH3PXD2A FGF5 RPS4X CLMB TUBG1 RPL24 OSBPL8 YWHAQ SYNE1 SSR3 CLMP DHX32 CTPS1 H2AX UBE2H RPS9 OSGIN2 RAB31 PTPN23 SC5D NOL7 PCM1 SIPA1 ARFGEF2 CXCL1 YPEL2 RPS15A ABHD6 LSM7 FAM193A COTL1 GCN1 ERGIC1 LAMP2 ZNF331 TJP2 H2BC4 CAP1 POLR3H FBXL3 RPL18A CDH6 QPCTL CSF1 WLS MTNAP1 GNS SGIP1 FHOD3 IL33 TTLL4 MAVS MMP10 MICAL3 RPL39 ARHGEF10L SLC38A7 HIGD1A IKBIP VDR MRPL16 SH3GLB2 TSPAN5 GFM1 SSR2 NKIRAS1 MRPL14 DGAT1 FOXL1 ABCA1 NFYA IFT22 PPP1R3C MVD ASAH1 TMEM183A MRPS24 TUBB GINM1 UQCRH GADD45G EVA1B ARF3 ATE1 CAPN2 SMARCD3 WBP4 PLIN2 APOLD1 H3-5 NADK ADAMTS5 SERINC1 KRT10 DDT GLYR1 SDHB KIAA0232 SNRPB2 RASD1 GNB2 PEDS1-UBE2V1 PLCB3 SLC26A2 CRAMP1 RPL27 TMEM87A SKAP2 RPL13 RAB23 USP16 MSMP GNG5 ARPC1A HMMR IGFBP6 PDE4B ATF3 SND1 ALDH4A1 MRPS28 TRNP1 PCYT2 IL1R1 EXT1 DCTN3 ARPC4 CMTM3 XRCC6 PTCD1 NKAPD1 FOXO3 MRPS22 OPTN DENND3 PAM FKBP15 RPS11 ATG10 GALNT18 ACTR3 DDX10 TIMP3 DIPK1B NT5DC2 RNF213 ANXA2 VKORC1 ABHD17A UQCRC2 TRPA1 RANBP2 PAPPA GPC6 SLC61A1 ZNF512B VCF1 ABCD4 SEC62 CFAP119 NLE1 TUBA1C ANTXR1 NF1 CDC26 CD81 YAP1 BBLN SLC25A11 RPL6 HNRNPC ATPAF2 COL4A1 FAM120A PTAR1 BGN ZBTB38 RPS27 RBX1 IKBKB HACD2 CKAP5 ABHD2 BOD1L1 HHEX DDX60 SEMA3A GTF2F2 FMR1 MRPL4 GPNMB CSGALNACT1 GOPC ANKRD17 ITPA RPL22 KHDRBS3 USP53 DTX2 UBE2V1 USP11 CEMIP2 COL6A3 CD58 ZXDC UBA52 TSPAN9 CENPU TEAD4 PSMC3IP MAEA KLF9 TPD52L2 DNAJB11 EPHA2 RAB11B TTC39B RSAD2 LYSMD3 STARD13 YARS2 XRCC1 MEDAG HNRNPL SH2D5 GMPPB ORAI1 ZSCAN29 EREG PRPF8 DDX6 PPDPF TSPO BOP1 PSMA2 GPAA1 REEP3 PLK2 PSAP FCHSD2 UTP25 MFSD11 MOSPD1 ZFYVE16 ATP2C1 CLDN12 SNRNP35 PYGL PKIG UBL5 PAXX PCCB FAP OGFOD3 TFE3 NDUFAB1 INPP5K SHLD2 ZKSCAN8 TXN FDX2 BRK1 ZEB2 DPAGT1 PTN RPL35A POLR1H RPS28 OLR1 ZCCHC24 CLDN23 SGSM3 CSTB ABHD11 SCAND1 TMED9 ARHGEF11 MPC2 L3MBTL3 MACIR EIF4G3 DHCR7 TPR INCENP BTBD6 PRXL2C COPS7B CRLF1 ROMO1 RPL34 HOXA5 HTRA1 UAP1 DNAJC24 GATAD1 TMED7 DDX24 PROCR PFN1 SELENOM RANBP3 ZFP36L2 FOXO3B NET1 HARS1 ZNF593 GRPEL2 HDAC5 HNRNPAB CD55 LHFPL6 NDUFS3 ROCK2 SLC1A5 PALB2 ZFAND6 TMEM68 GPR137 STK11 ABHD17C FNTA OST4 TSR2 RPS15 NME2 GTPBP2 ZFAND5 ATP5MC3 HCFC1 S100A16 PTGES PPT1 HMGB1 PBXIP1 ROBO1 SLC7A11 NDUFB9 HAS2 DPP8 RNMT PUF60 SLC3A2 PDE6D ANGPTL2 GPCPD1 CABLES1 TOMM22 RPL15 SNRPD1 RGP1 COL4A2 C5orf15 CDC42SE1 CEACAM19 PTX3 RC3H2 SFT2D1 USP46 ATAD1 CFL2 NUP214 MARCHF4 SERBP1 CEMP1 ACLY SRA1 RPLP1 RPS12 DNAJC13 PACRGL CHCHD2 KIF3B XPNPEP1 SRXN1 LYST CORO1B RFLNB RAC1 SNRPG LMBR1 FAM13A DNER S100A6 KSR1 CCAR1 ASDURF TXNRD1 BBS12 CPD ITGB1BP1 RCN2 SLC23A2 GADD45B SEH1L DOK4 TRABD2A AGPS PSMG2 SYNGAP1 ACOT9 RTN4 LTO1 CD151 CD109 SPATC1L STMN3 SALL1 CHD2 ERH CTNNAL1 CCDC124 TBX5 CASP3 TOP2A HEXIM1 CENPT SMC5 GLG1 SRRD GPHRA PPP1R12A IRF3 MICU2 HLA-DMA PSMA6 L3MBTL2 CTDNEP1 METTL2A DBN1 CEMIP MID1 APMAP NRG1 FN1 HPS1 SECISBP2 ACYP1 EIF2S2 SIN3B DHPS RASSF3 CTNNB1 CYFIP1 BRWD1 DKK1 NDUFS6 REX1BD RPS13 POMP RNF130 SUB1 COL7A1 KLC4 NAA20 IER2 PPA1 PLAT NUAK2 FADS1 EPB41L5 GAR1 MIF TST NFATC1 PDCD2 AP2A1 GRSF1 LRP1 OSBPL6 TMEM123 FAF2 KISS1 PCDHGA12 SLC25A3 LRRC8E PHLDA3 NUCB2 PACS1 NECTIN2 RPL5 RTL6 SNX6 CYP2S1 MCC MAD2L2 MTRFR MRPL41 P3H3 RGS10 H4C15 CEP290 PABPC1 GADD45A WASHC2A HS1BP3 UBR2 SEC61B SLC2A13 LMAN2 CYTH3 RBCK1 NDFIP1 ZFYVE26 TUBA1B AHCY PIMREG PGM1 JSRP1 BUD23 AP3B1 UBL4A SLC16A6 CDC42EP1 ARPC2 C1orf122 PA2G4 HMBOX1 LURAP1L FRMD8 FADS2 SMAGP MRRF BICC1 CREB5 EEF1G HNRNPU ZNF584 JAGN1 SURF2 DNMBP RPSA STC2 ZNF35 CNOT4 RPL38 FGF7 P3H1 TOMM6 RPL22L1 PRMT1 EPAS1 FAM3C IGF1R ANXA11 CASC3 RPL3 ZNF623 OAZ3 MGST1 STING1 RPS29 SNRPF BUD31 SGMS2 IFNAR2 EIF5B RNF25 CLEC11A NUP35 RPL27A RPL23 LIAS WDR77 TLE4 TOPBP1 PDHA1 SUMO2 LTBP2 E2F1 ENTREP3 DST AFAP1 SERPINE1 FASTK NUP155 AP2A2 CDC42 FJX1 SDF4 TOP3B AKR1C1 PXK

Column: tjb-47-06-393_1_Table_S4.xlsx-S4D-Unnamed_5
Genes (892): MBIP SLC25A3 IGF2BP2 NKIRAS1 MRPS24 ALCAM MOSPD1 TIMM13 GADD45A ADAMTS5 SNRNP35 RPS21 SUB1 PPP1R2 SHC2 IGFBP6 HUWE1 BID CAPN2 PYGL FDFT1 SGMS1 CYTH3 BCAP29 EMP3 GADD45G CSNK2A3 ZKSCAN8 SLC25A14 SDC4 PUF60 DPP8 DUSP10 PEDS1-UBE2V1 ATXN1 TMEM138 TMEM123 ACSL3 RPL22L1 ARFGEF2 SELPLG SDF4 HIF1A FJX1 ELOF1 PRXL2C AFG3L2 GGCT P3H1 SURF2 FOXO3 PTN LSM7 POP7 IDUA RAC1 ENC1 PXK NME2 NUP35 TMEM50A DST SRP19 SLC6A9 TPR DOK4 MARCHF4 BUD31 SLC61A1 STXBP1 CXCL1 C8orf58 PLAT XRCC6 PTPN23 UBL4A RGP1 HDAC5 PHLDA3 NDUFAB1 ACAP3 CSGALNACT1 SHLD2 ZNF512B EPHA2 LYST ATP5MC3 EIF4G3 CDC123 RTL6 RNF123 ZFAND5 SNRPG TJP2 KIRREL3 SCARA3 PPM1F CDC25B TSR2 FASTK CEMIP MT-ND3 SC5D STXBP3 MRPS28 SIMC1 SOX4 RPL13 MMP10 UBE2H ARID1A PARG UBA52 ARPC4 ATP2C1 TM4SF1 FBLIM1 ATAD1 PPP4R1 TUBB2B MRPL16 RPSA HNRNPAB PKIG CCT5 CMTM3 RPS4X DIMT1 IER2 RFTN1 APMAP FAT1 PDE6D GPAA1 RPS27 ARF3 LTBP1 REEP3 ACOT9 ZFAND6 MICAL3 S100A6 MAVS SLC20A1 NUAK2 TPTEP2-CSNK1E COX5B FN1 QPCTL PSMA6 VMP1 SNRPF CLMP ZBTB38 CFAP119 OPTN CD55 CNOT7 RNF31 DDX24 WASHC2A DBN1 FNTA RASSF3 TEAD4 SCCPDH PLK2 CSF3 GLYR1 TST MSRB3 IGF2R CKAP5 PCCB LRP1 ITPA CHPF2 ARPC1A SERPINE1 PPP1R3C SYNGAP1 FAP RPL23 MARF1 SH3PXD2A MEIS1 DHX32 CLDN23 XPNPEP1 CDKN1A NECTIN2 TPD52L2 SCARF2 SBDS TOP3B CD81 NSMCE3 ZEB2 EPAS1 HAS2 PTCD1 BRIX1 ABHD17C GNB2 BAD PPP1R12A CYFIP1 KIF3B SSR3 NRG1 IRF3 PTGES PGM2 CHCHD2 USP53 UNC119B PVR FDX2 PIMREG TOPBP1 OLA1 SLC2A13 SLC7A11 ZFP36L2 EIF2S2 ZFYVE16 CFL2 PLEKHG5 SIPA1 TSPAN9 TUBG1 RPL38 RNF25 GATAD1 GJA1 RPS29 FHL2 PRPF8 APBA3 USP16 CASP3 CLSTN3 ZNF623 COX7A2L CLMB HNRNPC MB21D2 CD320 DDX6 RNF130 STK40 ANKRD17 ABHD6 GANAB LIAS MTNAP1 VDR ARHGEF10L NDFIP1 ZNF593 PFN1 AP3M1 MT-ND6 MPC2 HIGD1A SLC3A2 DCTPP1 SH2D5 POMP ZNF266 RMND5B TUFM GPNMB SART3 ASS1 COL6A3 TIMM17A FRMD8 PIK3R1 PLIN2 PSMC3IP H2BC4 ROCK2 HNRNPU EBPL RAB23 EMC6 RCN2 WBP1L ISCU BICC1 RPS28 S100A16 ANAPC10 PACRGL FOXL1 SDHB CSF1 TLE4 SNAPIN PAXX DHCR7 AP2A2 GTF2F2 OSBPL8 NFYA CPD NET1 MRPS15 NT5DC2 STK17A GLG1 AREG CLIP3 ABCD4 USP11 GAR1 TBX5 HSD11B1 NF1 RANBP2 TOMM22 NIFK ADAMTS6 IKBKB NDUFB11 SLC16A6 HHEX HNRNPL RHBDD3 TMED9 CTDNEP1 AKR1C1 SMC5 NOL7 BRD9 HLA-DMA MSMP BRK1 L3MBTL3 CA9 OLR1 GTPBP2 XRCC1 FGF7 CEACAM19 MRPL14 POLR2E TMEM68 ABHD2 RASD1 BRWD1 ALDH18A1 STARD13 H2AZ1 EIF3E BUD23 UTP25 UBR2 MGST1 POLR1H PTX3 FMR1 PDCD1LG2 GCN1 PPA1 RPL6 B3GAT3 FADS1 REX1BD DHPS GMPPB AURKA CDCP1 H4C15 PDE4B CUEDC1 ZNF35 CLIC1 TOP2A HARS1 NLE1 DDT SLC23A2 AFAP1 YPEL2 HEXIM1 USP10 ABCA1 CTNNAL1 PRAF2 SEMA3A PSMB2 PLCB3 MFSD11 UQCRC2 ZFYVE26 NCAPD2 EREG ROMO1 HMMR KSR1 ATPAF2 CRTC1 CRLF1 HSD17B10 FAM3C MRRF TAF6 DIPK1B TUBB DMTF1 FOXO3B RPL27 EXT1 GRSF1 SMC1A OAZ3 MAEA FAM216A ZKSCAN1 IL1R1 GNS NDUFS3 NDUFB9 FAM76B BCL2L2-PABPN1 TIMM23 RANBP3 TXNRD1 RPL23A FKBP15 RPL9 CAP1 ANGPTL2 SPATC1L TRRAP SEC61B METTL9 TUBA1C LAMP2 PTAR1 IMMT TUFT1 CDC42SE1 COPS7B NAA20 ARPC2 FHOD3 CCAR1 NDUFS6 SALL1 RPL18A BMP6 SYNE1 INCENP YTHDF2 FAM167A RPL3 SF3B1 CASC3 MTG1 PRPSAP2 DCTN3 RC3H2 DDX50 COX6A1 SRA1 ZNF331 CENPT EIF2S1 PURB RNF213 LRRC75A GTF3C3 PHB1 POLR2A KCTD7 HMGB1 SNRPD1 RALY KMT2D RBMS1 STING1 PALB2 MIF FAM120A ZNF286A ITGB1BP1 E2F1 PPT1 PGM1 SATB2 ANXA1 ZXDC NDUFAF3 METTL2A AP3B1 ASDURF RPS15 HS1BP3 SRXN1 NUP214 CLDN12 CABLES1 PPDPF ATG13 TOR1A LRRC8E COL4A1 JAGN1 LTBP2 GALNT18 HEATR5A RPL12 NFATC1 ZNF584 DAD1 EEF1D RPL35A SELENOM PDHA1 SOD2 TMEM87A TEAD3 BBS1 TIMM22 SMAGP MID1 OSGIN2 SLC1A5 IKBIP BBS12 RPLP1 RPL24 PPP2R3C PTS AVPI1 CD58 FDPS USP19 SOX9 CLTB CYP51A1 CHPF MRPL41 PTPRU CRAMP1 SGIP1 PSMG4 MVD RPSA2 MITF INPP5K RPS9 ALDH4A1 DNMBP SGSM3 CYLD AGPS EPB41L5 AHCY ENTREP3 GINM1 ATG10 MT-ND4L CREB5 COX8A NDUFB8 RTN4 ROBO1 SNX6 RPL37 PRPSAP1 FADS2 MRPS22 SUPT6H IL33 UAP1 SGMS2 CORO1B ARHGEF11 SH3GLB2 SERINC1 NCOR1 ACLY FAM13A DGAT1 SMCO4 RPL27A CEMP1 ACTR3 DDX42 PA2G4 UBE2L3 GPCPD1 STMN3 PCDHGB5 GPR137 CD109 HACD2 RBX1 LTO1 MACIR CNN3 TMEM183A THSD1 SPIN1 MAD2L2 GRPEL2 PROCR NUCB2 RAB11B MEDAG ZNF703 DDX60 SLC38A7 CDH6 TUBA1B RBCK1 TIMP3 P3H3 SLC6A15 DENND3 SKAP2 L3MBTL2 CENPU HAUS8 EIF5A SIN3B RSAD2 CCDC124 TBXAS1 PCDHGA12 TFE3 VGLL4 UBE2V1 RPS8 RPS2 DNAJC16 ERH RSRC1 ASAH1 TXN TMED7 TRABD2A PRICKLE2 GPAT3 KLHDC3 RPS15A NDUFB2 MSMO1 SND1 FBXL3 YARS2 IFT22 GOPC RGS10 DDX10 PNMA1 SLC25A11 MCC H2AX ANXA11 RPL5 DNER CTNNB1 RPS12 TRNP1 COL4A2 TSPAN5 RSPRY1 MYL12B PI4K2B RAB31 EVA1B OGFOD3 ZCCHC24 SECISBP2 ZNF414 MXD4 CC2D1B HTRA1 GNG5 TSPO PTPRN PXDN GADD45B WBP4 MBNL1 SERBP1 RPL35 SRRD ABT1 GPN3 JSRP1 CDC26 HSF4 UBAP2L OSBPL6 ATE1 YAP1 PRRC2B HMGN4 ALYREF LYSMD3 ABHD17A PRKCI TES BGN PCM1 MT-ATP6 PAM NUP155 HMBOX1 POSTN MME IGF1R GNG11 PTP4A2 VKORC1 FCHSD2 TBC1D2B YWHAQ CYP2S1 TRAPPC2 ETFDH SCD5 PEAR1 KRT10 DYNC1H1 PSAP RABAC1 LMAN2 MRPL4 DNAJB11 THBS2 ACYP1 GPC6 CCNB1 RPL15 FAF2 PSMA2 UBL5 STOML2 HAT1 HOXA5 FGF5 BTF3 RPL34 PAPSS2 COL7A1 H3-5 CEP290 CDC42 WDR77 S100A11 CDK2AP2 TK1 HCFC1 PDE10A TCIM ACTR1A BOD1L1 RPLP2 TTC39B DPAGT1 STC2 GNL1 RAPGEF6 PBXIP1 SUMO2 ZNF217 SSR2 TTLL4 ATF3 ANTXR1 SCAND1 MICB DKK1 KISS1 WLS LURAP1L MICU2 EEF1G FADD CEP164 ARRDC3 TOMM6 LHFPL6 PDCD2 SEH1L TRIM56 RING1 PSMG2 CEMIP2 CTPS1 HPS1 VCF1 NKAPD1 UQCRC1 SNRPB2 SFT2D1 RPS25 KLC4 STK39 ERGIC1 PAPPA NBAS TUBB4B BTBD6 ANPEP PTGS1 BBLN STK11 ZSCAN29 MRPS12 C8orf33 RFLNB TP53INP1 RPS11 GPHRA SLC26A2 RNMT NADK CDC42EP1 GFM1 MTRFR GON4L KIAA0232 RABEP2 ACSL4 KHDRBS3 IFNAR2 FAM193A CLEC11A PRELID3B SHQ1 SEC62 RPS13 RPS7 PABPC1 POLR3H ANXA2 SMARCD3 EIF5B RNF181 ORAI1 TRPA1 MAPK3 UBAP2 DTX2 RHOB COTL1 BOP1 DNAJC24 DUSP14 C1orf122 DNAJC13 TSPYL2 USP46 APOLD1 AP2A1 LMBR1 CD151 SLC39A6 ABHD11 PRMT1 RPL39 CNOT4 EXOSC4 CSTB NICOL1 SEC24D SIRT2 CCDC12 GTF2IRD2 KLF9 ARF5 C5orf15 OST4 ARCN1 RPL22 SMARCA5 PACS1 PAPSS1 PLEKHA5 CKB PCYT2 ALKBH4 UQCRH CHD2

Column: tjb-47-06-393_1_Table_S4.xlsx-S4E-S4E_Common_genes_between_SARS-CoV-2_MERS-CoV_and_SARS-CoV; tjb-47-06-393_1_Table_S4.xlsx-S4F-Unnamed_8
Genes (17): SMARCA5 RPLP1 NDUFB2 AREG TST FN1 CTDNEP1 CXCL1 GPR137 MBNL1 DNAJC13 RPSA RSPRY1 ARF3 RPS7 BRK1 EIF4G3

Column: tjb-47-06-393_1_Table_S4.xlsx-S4F-S4F_CoVs_All_Intersection_List
Genes (306): SBDS ABCD4 APMAP SF3B1 GNB2 SFT2D1 RPL24 FGF5 PFN1 PDCD2 FADS2 TPD52L2 CENPU CAP1 SIRT2 NCOR1 CD81 PSMA6 MAVS SERPINE1 STK39 PTPRU ALCAM YARS2 ATP5MC3 ANXA1 AP3B1 SEC62 RANBP3 BUD31 ROCK2 EEF1D MT-ATP6 RPLP1 MEIS1 NDUFB2 NDUFAB1 GPHRA TUFM FDX2 PRPSAP1 CUEDC1 SSR2 SEMA3A CD109 SH3GLB2 FADS1 SRRD ATG13 NLE1 PCM1 DDX42 TMEM183A PI4K2B TOP3B GLYR1 H2AX SLC20A1 STK17A GTF2F2 PPP1R12A OST4 BUD23 RPL18A ZEB2 RPS7 KRT10 TRABD2A BAD LSM7 HAS2 COX7A2L CEP290 DDX50 RPL3 COL6A3 TXNRD1 VKORC1 TOPBP1 HS1BP3 PCDHGA12 ANKRD17 P3H1 CTNNAL1 FAP DYNC1H1 FADD HARS1 SRXN1 PTGES SURF2 CASC3 TMED9 UAP1 PSMA2 RPL34 MRPS28 PTPN23 DHCR7 KLC4 EXT1 IKBIP HMMR PROCR AKR1C1 TMEM87A CRLF1 TST RPSA KSR1 MT-ND6 CDC26 TSPAN9 DCTPP1 APOLD1 MRPL14 CLIC1 RSPRY1 GTPBP2 SMC5 FBLIM1 TIMM13 GNG5 IFT22 RBCK1 WBP4 FJX1 PTAR1 ZFAND6 LMAN2 XRCC1 KISS1 CKAP5 UBR2 FMR1 CDK2AP2 CPD JAGN1 KLHDC3 RNF25 PABPC1 RCN2 NUCB2 KIRREL3 SHLD2 SEC61B HAT1 RANBP2 STXBP3 RPL23A GADD45B TRNP1 BCL2L2-PABPN1 DST RPLP2 ARHGEF11 MAPK3 SMARCA5 BTBD6 CXCL1 UQCRH USP53 FAM13A RPS9 CNOT7 MBNL1 TRIM56 MICAL3 ELOF1 RNF123 AREG UQCRC1 UBL4A DMTF1 SSR3 PACS1 NDUFB9 CCAR1 LURAP1L USP10 AHCY CCDC124 NDUFB8 TFE3 FRMD8 H2AZ1 MRPS22 CORO1B SOD2 IRF3 KLF9 FDPS DNAJC13 FKBP15 ATG10 NKAPD1 COX6A1 RPS29 STOML2 HMBOX1 ERH CCDC12 PGM2 ITPA INPP5K SGSM3 RING1 USP11 GPR137 POSTN CTDNEP1 TMEM50A CDH6 ACAP3 FNTA RNF181 SLC3A2 TPR RPL5 RPS11 PRRC2B SUMO2 PLEKHG5 DBN1 EIF5A CDC123 ABHD17C RABAC1 JSRP1 RPS15 CYP51A1 RPL27A GOPC SCCPDH DPAGT1 CRAMP1 RPL27 SRA1 GFM1 SOX9 PLCB3 HSD17B10 EIF4G3 SEC24D VDR UBL5 PDE6D MVD POP7 FDFT1 TMEM123 RAB11B STC2 ALYREF SELPLG PRMT1 PSAP SNRPG GATAD1 KIAA0232 RPS28 CTNNB1 YWHAQ USP16 DDX6 AP3M1 TUBG1 SLC25A11 SMARCD3 BICC1 RPS21 FN1 DAD1 TOP2A PGM1 REX1BD MRPS24 PDCD1LG2 CCT5 MBIP ENC1 FASTK NDUFS3 AVPI1 GNL1 SLC6A9 MICU2 CDC42SE1 DHX32 UBA52 IER2 PHB1 CASP3 ATPAF2 CSTB BRK1 TAF6 SCARF2 CD55 CEP164 NF1 POLR2E ARF3 MAD2L2 SNAPIN SDF4

Column: tjb-47-06-393_1_Table_S4.xlsx-S4F-Unnamed_1
Genes (49): NIFK MRPL16 GPR137 MBNL1 RSPRY1 RALY HNRNPAB RHOB DKK1 CSGALNACT1 PCCB DDX60 PLIN2 HDAC5 DNAJC16 SMARCA5 ARPC4 PAPPA EIF4G3 PSMC3IP NDUFB2 FN1 P3H3 CEACAM19 ABHD11 PVR RPS7 RPLP1 ABHD2 RPL39 DNAJC13 CTDNEP1 IGF1R MTRFR GPCPD1 TCIM ARF3 TST ZNF584 PLK2 RPSA AREG CA9 CXCL1 ARF5 NME2 NUAK2 CRTC1 BRK1

Column: tjb-47-06-393_1_Table_S4.xlsx-S4F-Unnamed_2
Genes (126): ERH PRXL2C KLC4 PRAF2 PSMA6 GNL1 GADD45B APMAP STK39 JAGN1 PAPSS1 SNAPIN RC3H2 UBE2L3 PSMG2 PBXIP1 HAT1 GNS POLR2E TOP2A PPP1R2 SRRD PPP1R12A TUBG1 NT5DC2 MGST1 POMP NDUFB9 COX6A1 TSPO E2F1 TK1 NME2 ORAI1 PSAP MBIP UQCRC1 SDHB ATPAF2 NAA20 PSMA2 CDC42SE1 MVD PGM2 EXOSC4 YTHDF2 PNMA1 HSD17B10 PCCB NDUFS6 GTF2F2 TTC39B GFM1 AP2A1 HNRNPAB FN1 CYFIP1 CAPN2 CSTB CFL2 UQCRH SYNE1 MRPL16 FADS1 TMED9 VGLL4 DGAT1 POP7 RNF181 IMMT SLC39A6 SLC1A5 OLA1 NECTIN2 FAM76B TIMM23 PPT1 MRPS12 DDX6 NDUFAF3 FBXL3 UQCRC2 PLCB3 SLC25A11 ANXA2 CLSTN3 BOD1L1 SEC61B SBDS STING1 MXD4 SMCO4 ARPC1A SMARCD3 SRP19 USP53 PTAR1 IER2 COX8A NRG1 MRPS15 CCT5 SUB1 ZNF266 SECISBP2 VKORC1 TOMM22 ZFYVE26 S100A6 BRK1 ALCAM AP3M1 ARRDC3 RTL6 ACLY IFNAR2 FKBP15 HCFC1 MFSD11 RSPRY1 RFTN1 SNRPG PA2G4 AHCY L3MBTL3 ATP5MC3

Column: tjb-47-06-393_1_Table_S4.xlsx-S4F-Unnamed_3
Genes (172): SMARCA1 STIP1 SMARCA5 OCRL TRIM21 DYNLT2B EIF2AK1 HELZ2 PUM3 NDUFB2 TRIM25 COQ4 NDUFA2 TIGD2 PPP1R16A STIM1 RRS1 TP53I3 CTDNEP1 TNIP2 BCCIP CXCL5 BRD7 IER3 SPSB3 CUL5 SP110 STARD3 PARP9 PTBP2 NAGK IFITM3 LAP3 NOP53 PLSCR1 RBM4 G2E3 SAMHD1 MBNL1 RPSA RAD17 STAT2 TGFBR2 RNF10 STAU1 EMD CTSA USP25 CIB1 CXCL8 EIF1AD HLA-E MRPL2 RIGI PDRG1 MRPL32 POMT2 NACC2 TMEM59L TST SHC1 NSMCE1 GPR137 HLA-C RHEB STAT3 BCL2L1 CHST3 EIF4G3 TAP1 SRSF1 SHFL RIC8A CDC42BPB C1R IFI6 TNFRSF10D NFKBIA CXCL2 IL4R OPA1 DMPK CETN3 EEIG1 UBE2L6 SNRPC OSGIN1 IFITM1 PHF21A MRPL53 CHTF8 SQSTM1 MX1 POLR2G TRAF5 RUSF1 CXCL1 CERS2 IFI35 PSME1 APLP2 FN1 EXO1 RBMX SMARCD1 NPC2 ISG15 NPTX1 RSRP1 RPLP1 BTBD10 CXCL3 SP100 DDX27 PSIP1 LGALS3BP PTTG1IP COQ5 PHAX NTMT1 MDK AHNAK VRK3 ESF1 CHFR USP18 IFI27L1 PITPNA GLOD4 CMTR1 NOP58 CASP7 RNH1 IFIT3 HEXA MRM2 LSS BRK1 CARHSP1 ICAM1 LDHA IFIH1 ASCC2 PARP14 AREG GUCD1 LSM6 CHTOP FAU CNBP MAPK8IP3 STAT1 LTV1 CHMP4B BANF1 SENP6 IFIT1 IFI27 IRF9 EFR3A PSME2 DNAJC13 CFAP97 OAS3 RSPRY1 ECSIT DTX3L RPS7 ARF3 HNRNPH1 TSR1 SNAPC1

Column: tjb-47-06-393_1_Table_S4.xlsx-S4F-Unnamed_4
Genes (403): PPP1R12A TSG101 LTBP4 URM1 CKS2 SKI EIF2AK1 ITFG1 SNX11 ATP5MC3 PGK1 CSNK1G2 ARPP19 DPM2 PPP1CA GART FN1 YY1AP1 RPS17 SCPEP1 DYNLT3 STX10 SEC61B TLE5 PKM MBIP NSD3 NHERF1 IK NDUFS2 UQCRH LANCL1 NUP62 BRK1 SEPTIN7 NDUFB5 CNPY4 PRPF39 VAC14 XPC CRTC2 APMAP RNH1 MVD AAR2 DUS1L CALCOCO2 DHRS4 CDC42BPB ADAM9 AHCY TAGLN2 TPI1 UNC50 RBBP8 SEM1 PLOD1 PSMD4 SMURF2 POLE3 PHF1 FADS1 PPP1R15A ATPAF2 TARDBP STK39 MAPK6 PCTP TUBG1 AP3M1 MKI67 PTDSS1 GNPTAB PDGFD TMEM11 RAMAC RHOF GABARAPL1 MAN1B1 ENO1 LPCAT3 SCAMP2 OAF ZNF83 TNPO1 RHEB CNP DCTN6 MIEN1 NANS SRRT PSAP TOB2 HPRT1 SEC13 NETO2 SENP6 EIF1 HSF1 LAP3 DIP2A ST6GALNAC4 SF1 BRD8 UBAP1 TBC1D10A PSMA2 UPP1 LRPAP1 TWF2 SEC11A MAP1S SRPRA YIF1B SBDS COPB2 TTC27 TMEM258 CLPTM1L DNAJB14 GNPDA1 TMEM181 PRMT5 STYXL1 OGFR GSTO1 PRKAA1 PRDX1 ARGLU1 EMC8 S100A10 ERH TP53I3 CSTB SRRD SCD GMPPA PFDN6 FBXL17 SLK DDX21 EIF1AD TBC1D17 DNAJB12 IFI27 TRIM59 CHKA KARS1 DDX6 CLCN7 GABARAP PEPD TSC22D4 TOP2A MRPL21 SPAG7 LTAP1 YIPF3 IER2 ETHE1 STAG1 UBL3 ATF4 EIF4H NEU1 PSMB7 ANXA5 ATP6V1B2 PSMA5 CHID1 MAU2 PGAM1 PSMA6 POLR2G TRAK2 AHNAK SH3GL1 MYD88 GFM1 COPS2 NDUFB9 WWP1 KANSL2 SNAPIN USP3 KDM2B G6PC3 ATXN10 PSMA7 PHKB APH1A NPC2 NACC2 PNRC1 MDH2 NDUFV2 CYC1 TSPYL1 RHOA RAB13 BECN1 STAU1 HTATIP2 ALCAM PLD2 NARF TMED9 ALAS1 MRPL51 TWF1 COX6B1 ACO2 AGPAT2 OS9 CRTAP SMIM15 MAN2A1 PIN1 STARD3 CNOT6 LGALS1 WASHC5 USP53 LSS GUSB PEX10 PEAK1 NR1H2 SNX3 LEMD3 SFSWAP SDE2 IDH3G CYB5R1 MAP2K7 CLP1 CFAP410 TMEM205 POLR2F ATP5MJ C11orf98 MRPL18 DCUN1D4 DHX9 HDLBP COX6A1 WHRN SP110 IP6K2 RELA RBM4 SLC25A5 MYOF CHFR BST2 PSMD13 SLC4A2 FAM234A TMEM208 CBX4 PIGT POLR2E PLCB3 PPWD1 SLC43A3 GTF2F2 E4F1 ALDOA ATP5MC1 TRAF7 MRM2 EIF4E2 POP7 ZMAT5 AKR1A1 PTAR1 GNPTG RSPRY1 TPP1 DGKZ TCEA2 POFUT2 THOC6 CMAS SMARCD3 GADD45B GDE1 QTRT2 UBE3C IDH1 LDHA FYN MLLT6 CPED1 GNL1 MICOS10 CD47 CAPRIN1 TNFRSF10D BRD7 GRINA RAD21 CCT5 KIAA0930 SSNA1 CAMK2G SNTB2 USP25 SNF8 DMWD PREB BAK1 SLC39A7 COQ5 ADRM1 WDR13 SRI RABGGTA TMEM115 EIF6 PRR11 USP20 BAG6 ATP6V1F MRPS18A PLD3 NUBP1 TOP1MT GLOD4 WAC HEXA TMED7-TICAM2 PGM2 GAPDH SNX1 CXCL8 GLB1 PSMD8 COPS3 LHPP GET3 TYMS SLC25A11 PSMB3 OTUD5 UQCRC1 CBR4 ASXL1 ATP5MF SNRPG ATOSA ANXA4 TRIM26 SLC35B1 SH3BP5 RNF181 SURF1 CDC42SE1 PRPF38B BLVRA CPSF3 SMAD3 ANXA7 MRPS10 HSD17B10 VKORC1 MPV17 NEK7 PLEKHM2 COASY HLA-E NDUFA6 RPRD2 GRK2 DMPK SIL1 POLR1D ASB6 JAGN1 MRPL53 COX5A PTPA KRR1 HAT1 PSMB6 KLC4 PRDX5 DDX41 N4BP2L2 ATG101 MYBL1 FKBP15 ARID5B HDGF DMXL1 CDK11B OXR1 NOL3 ETFA YBX3 BAX ARHGAP5 POFUT4

Column: tjb-47-06-393_1_Table_S4.xlsx-S4F-Unnamed_5
Genes (78): MRM2 EIF2AK1 SNX8 COQ5 MCFD2 CHFR MRPL16 POLR2G PRDX6 NKIRAS2 ZBTB4 ATP13A1 UAP1L1 EDEM2 FN1 LSS HLA-E TP53I3 TPX2 RNH1 ACTG1 SP110 TXNRD2 MEPCE STAU1 FABP5 PCCB CXCL8 CWC15 ABHD15 USP25 LTA4H CDK5 DOK1 YARS1 BABAM2 DMPK IFI27 PDIA3 NACC2 IDS SENP6 TPRG1L VAMP2 AHNAK RSPRY1 RBM4 BRD7 MRPL53 SLFN11 HNRNPAB LDHA TNFRSF10D HERC2 UROD LAP3 NDUFB3 EIF1AD STARD3 ARL4C BCL9L HEXA SULT1A1 TOMM5 GLOD4 ELOC IFIT5 CZIB TCN2 NME2 OAS1 BRK1 AMD1 CDC42BPB CDCA5 GRAMD4 NPC2 RHEB

Column: tjb-47-06-393_1_Table_S4.xlsx-S4F-Unnamed_6
Genes (7): PCCB NME2 BRK1 HNRNPAB RSPRY1 FN1 MRPL16

Column: tjb-47-06-393_1_Table_S4.xlsx-S4F-Unnamed_7
Genes (54): PSMA6 MVD DDX6 RSPRY1 SEC61B PSAP JAGN1 NDUFB9 HSD17B10 AP3M1 APMAP SBDS AHCY POLR2E TUBG1 ALCAM SNAPIN HAT1 UQCRC1 IER2 RNF181 GTF2F2 TMED9 FN1 KLC4 GNL1 GFM1 PGM2 SMARCD3 STK39 CSTB FADS1 GADD45B TOP2A COX6A1 PTAR1 SRRD ERH SNRPG UQCRH ATPAF2 PPP1R12A CCT5 VKORC1 FKBP15 PLCB3 ATP5MC3 CDC42SE1 BRK1 MBIP SLC25A11 POP7 PSMA2 USP53

Column: tjb-47-06-393_1_Table_S4.xlsx-S4F-Unnamed_9
Genes (34): LDHA LAP3 CDC42BPB COQ5 IFI27 RHEB SP110 BRK1 GLOD4 TP53I3 DMPK AHNAK EIF2AK1 HEXA POLR2G RSPRY1 MRPL53 CHFR CXCL8 SENP6 NACC2 TNFRSF10D FN1 USP25 MRM2 NPC2 RBM4 LSS EIF1AD RNH1 STARD3 HLA-E STAU1 BRD7
